Source: Rummagene, which extracts columns of genes from supplementary tables. Genes are given as human symbols even where the study used another organism, and not in the table's order.

Genes (30): AHR CYP1A1 CYP1A2 CYP1B1 CYP2C18 CYP2C19 CYP2C8 CYP2C9 CYP2D6 CYP2E1 CYP2F1 CYP2J2 CYP2S1 CYP3A4 CYP3A5 CYP3A7 CYP4A11 CYP4B1 EPHX1 FMO1 FMO3 FMO5 GSTA2 GSTM1 GSTP1 NR1H3 NR1I2 NR1I3 NR3C1 UGT2A1
Column: ehp0114-001655.nxml--Gene
Caption: (60 sec); and extension, 72°C (60 sec). Detailed oligonucleotide sequence information is given in **Table 3**  Oligonucleotide primers and gene regulation in BAL cells and BB samplesCYP1A1CYP1B1CYP1A2CYP2A6/7CYP2B6/7CYP2C8CYP2C9CYP2C18CYP2C19CYP2D6CYP2E1CYP2F1CYP2J2CYP2S1CYP3A4CYP3A5CYP3A7CYP4A11CYP4B1EPHX1FMO1FMO3FMO5GSTA2GSTM1GSTP1UGT2A1AHRNR1I3NR3C1NR1H3NR1I2Cyclophilin

Paper: PMC1665420
